Paper: PMC9198838
Source: Rummagene, which extracts columns of genes from supplementary tables. Genes are given as human symbols even where the study used another organism, and not in the table's order.

Column: Table_1.XLSX-91SRGs-AKT3
Caption: Ninety-one SRGs identified in the GSEA and MSigDB databases (GOBP_CELLULAR_SENESCENCE) (https://www.gsea-msigdb.org/gsea/index.jsp) were surveyed (**Supplementary Table 1**)  Click here for additional data file
Genes (79): ABI3, ABL1, ARG2, ATM, B2M, BCL6, BMAL1, BMPR1A, CALR, CDK2, CDK6, CDKN1A, CDKN1B, CDKN2A, CDKN2B, CGAS, ECRG4, EEF1E1, FBXO5, H2AX, HLA-G, HMGA1, HMGA2, HRAS, ID2, IGF1R, ING2, KAT5, KAT6A, KIR2DL4, MAGEA2, MAGEA2B, MAP2K1, MAP2K3, MAP2K4, MAP2K6, MAP2K7, MAP3K3, MAP3K5, MAPK10, MAPK11, MAPK14, MAPK8, MAPK9, MAPKAPK5, NEK4, NEK6, NSMCE2, NUAK1, OPA1, PAWR, PLA2R1, PLK2, PML, PNPT1, PRKCD, PRMT6, RBL1, RSL1D1, SIRT1, SLC30A10, SMC5, SMC6, SPI1, SRF, TBX2, TBX3, TERF2, TERT, TP53, TWIST1, ULK3, VASH1, WNT16, YBX1, YPEL3, ZKSCAN3, ZMPSTE24, ZNF277

Column: Table_1.XLSX-17prognostic_SRGs-AKT3
Genes (16): BCL6, CDKN2A, FBXO5, MAP2K7, MAP3K3, MAPK11, MAPK8, MAPK9, MAPKAPK5, NEK4, NUAK1, PAWR, RBL1, SRF, WNT16, YPEL3
